Paper: PMC11848196
Gene lists read by software from the paper's tables and supplementary files (Rummagene). Names were converted to human gene symbols, whatever the organism studied; row order is not kept.

Column: ALZ-21-e14419.nxml-TABLE_2-Gene
Genes (5): FLT1, FLT4, NRP1, VEGFB, VEGFD

Column: ALZ-21-e14419-s002.xlsx-Supplemental_Table_1-Supplemental_Table_1_Association_of_10_VEGF_Gene_Expression_and_Various_AD_Outcomes_in_8_Major_Cell_Types
Genes (10): FLT1, FLT4, KDR, NRP1, NRP2, PGF, VEGFA, VEGFB, VEGFC, VEGFD

Column: ALZ-21-e14419-s002.xlsx-Supplemental_Table_2-Supplemental_Table_2_VEGF_Signaling_Pathway_Invesgated_In_This_Study
Genes (5): PGF, VEGFA, VEGFB, VEGFC, VEGFD

Column: ALZ-21-e14419-s002.xlsx-Supplemental_Table_2-Unnamed_1
Genes (22): CCBE1, EGFR, EPHB2, FLT1, FLT4, GPC1, GRIN2B, ITGA1, ITGA2, ITGA4, ITGA5, ITGA9, ITGAV, ITGB1, ITGB3, KDR, LYVE1, NRP1, NRP2, RET, SIRPA, TYRO3

Column: ALZ-21-e14419-s002.xlsx-Supplemental_Table_3-Unnamed_3
Genes (12): EGFR, EPHB2, FLT1, GPC1, GRIN2B, ITGA9, ITGAV, ITGB1, NRP1, NRP2, SIRPA, TYRO3
